Paper: PMC6509241
Gene lists read by software from the paper's tables and supplementary files (Rummagene). Names were converted to human gene symbols, whatever the organism studied; row order is not kept.

Column: fimmu-10-00961.nxml--Cytokine
Caption: cytokines that have a primary role in gut homeostasis and damage are summarized in **Table 2**  Cytokines involved in gut homeostasis and diseasesIFNγIL1βIL6IL10IL12IL13IL15IL17IL18IL22IL23IL25TGFβTNFα
Genes (8): IL15, IL17A, IL6, IL18, IL25, IL22, IL13, IL10
